Source: Rummagene, which extracts columns of genes from supplementary tables. Genes are given as human symbols even where the study used another organism, and not in the table's order.

Genes (2038): RBM6, WDR11, CFL1, KTN1, RPS17, PAG1, CUX1, INTS6, GPM6A, PIAS1, PDE4B, ATRX, RMI1, RPS27, DAZAP1, SLC22A17, SFPQ, POLA2, TRA2B, CNDP2, ST18, RAB31, AKT3, SORT1, KIFC1, CBLB, PLA2G4A, SLC16A3, BTG3, PHIP, SDCCAG8, CACNA1C, CYRIA, EXOC6B, SPP1, SLF1, UBXN2B, GPX1, ARF1, HNRNPA1, CCK, CACNA1B, TCF7L2, MAGI2, NAV3, WDFY3, GFAP, COX4I1, DDX39B, RPS8, PCBP2, DAPK1, KNOP1, DKK3, PFKL, SCD5, RBM39, CLEC7A, MCTP1, HNRNPA3, DDB2, KYNU, RPL35, KIF22, MEF2C, HP1BP3, UCHL1, TBC1D5, CENPK, RPL35A, RPL12, HS3ST4, DIAPH2, CCNL2, PCSK7, RNF115, PARP14, CHCHD10, FER, VSIG4, TRIO, DTNA, RPS14, MERTK, STK10, PIK3R5, PALD1, CNTNAP5, PCLO, H2BC9, KANSL1L, ATF6B, NCOA1, REV1, AUP1, HLA-DRA, CAMK2G, MRPS21, MANBA, CLSPN, TYMP, JMJD1C, NDUFS2, RTN1, HLA-E, CHN1, MAP3K2, ARHGAP27, SNCA, MFF, RGS1, CDC27, KNTC1, DNAJC13, HCLS1, HNRNPH1, C3, EPC1, ANKS1B, FGL2, PJA2, ATL2, RPL30, TMA7, SCN2A, MT-ND5, STAG1, CDK19, TMTC2, PTK2, MAZ, SWAP70, TNKS, PHYKPL, BRAF, ARAP1, CREB1, COP1, GRB2, RAB11A, HDAC2, SH3D19, SKAP1, ABHD3, SNX29, NCAPG, SLC4A7, OGA, BCAS3, ATG4C, USP32, TTF2, PTPRT, FCGR1A, ARHGAP33, TCF19, RPS3A, EIF1, ARHGAP26, ANAPC5, NSD3, KIF23, PAXBP1, NPAS3, CCNL1, SIRAL2, MX2, DNMT1, TRPS1, SHTN1, AP2A2, SEC31A, MAF, TMIGD3, GGA2, WIPF1, ATP6V0B, DNAJC6, HMGXB4, APOE, CACNA1A, MYRF, PILRA, CAND1, RAD21, ADGRE2, H4C3, NR2C1, RAP1B, M6PR, CTNNA3, DCK, ARPC5, SUPT16H, PLCL1, GRID2, ZMAT3, ZGRF1, TANC2, NPIPB5, LUC7L3, ZNF431, CNOT1, NCF4, CCDC137, CHD9, RNF213, ERBB4, SLC38A2, SPAG9, RGS10, FBXL17, PAXX, TENM4, PHF3, ZC3H11A, NSD2, RNASET2, SRRM3, GALNT2, CASP8, ZNF519, RPS6, CSRNP3, UBB, TAF3, SQSTM1, GNG2, RFX7, C21orf58, EPS15, DLGAP1, CACNA2D3, SRBD1, ARHGAP15, MSR1, GRIA3, RPS9, CENPF, UNC80, NRCAM, RBPJ, AP1B1, UBE2C, RASSF4, KCNQ1, TREM2, FMNL1, PABIR2, FTH1, CSNK1E, MBNL1, ADAM28, TGOLN2, RAD50, ZNF609, PTEN, HM13, TCF25, CDK12, SCLT1, CYTH4, IRAK3, NUP62, ARID1B, C1QA, ANKRD36, TENM2, RPL24, SP3, EMB, USP3, SMAP2, FAM107A, UBE2E2, CSF2RA, LAT2, BARD1, SUZ12, RPLP2, PRRC2B, LGALS9, PDE4D, NCAPG2, PRPF3, SRGAP3, TSPYL2, FLOT1, PLEKHA5, JKAMP, FAM168A, RPL14, CNTN1, POGZ, IRAG1, SCML1, SNAP25, DNAAF9, KDM7A, MACROD2, FOXO3, BHLHE41, TRIR, SH3BP2, PSIP1, TMBIM6, LPCAT2, MGAT4A, STEAP1B, LAIR1, OGFRL1, NCOA2, RTN3, GCNT2, RNF220, ANKRD36B, SH3RF3, TMT1A, PYHIN1, TMEM131, CYBC1, TMEM106C, PRKCA, APP, WNT2B, PDIA3, TUBGCP2, KIAA0930, NEGR1, GPATCH2L, DMD, SSBP2, PPP1R12B, APPL2, MAP4K4, FANCD2, APBA1, NEBL, NUMB, CELF1, AKAP6, SH3BGRL3, CTNNA2, ITM2B, MT-ATP8, GAS6, RPS7, NAGK, RCSD1, SYNDIG1, PCDH7, RPS26, LSAMP, SORL1, RPL22, IL13RA1, CDH20, MAPK8IP3, SHPRH, SLC20A1, PLP1, CIP2A, PITPNC1, EIF4G2, USP39, GPR65, NDUFV1, LILRB2, FYB1, RAPGEF2, RSRP1, MRPL41, RUMY2, CCL5, TLN2, NBPF19, EXOC5, SKIL, ZNF518A, FNIP2, CPVL, ZFC3H1, DTL, SPON1, HLA-C, RBM5, TCF4, LRBA, ANKRD10, SIPA1L1, FCGR2A, CNOT10, ATXN2, SMPD4, VTI1A, UNC5D, DOCK10, SOCS6, ACSS1, RNF19A, RAP1A, FMN1, KPNB1, PRKDC, PRKN, ATL3, RPL11, TUG1, SH3KBP1, GPRIN3, ITPRID2, XRCC2, SLC38A1, PSMA1, GPR34, OAZ1, CAMK2A, HIF1A, GNAI2, MYO10, SYT11, NME2, ZNF652, ARL6IP4, ZMAT1, TOP2A, IGSF21, MTCH1, TLR1, GRINA, ZNF90, SPTBN1, RIN2, CLIP2, TNFAIP8, SLC44A1, POLH, R3HDM1, RAD51AP1, CDC37, CMTM6, BNC2, TOMM7, HECTD4, H2AZ2, KMT2A, USP34, F13A1, SP100, NONO, SLC1A2, ZFYVE16, PI4KA, S100A6, CCND3, SRSF10, SMG1, HADHA, BASP1, SLC43A2, CSGALNACT1, CTSZ, YWHAZ, KHDRBS2, TNRC6B, SLC1A3, DDX21, FGFR3, RPS15, OSBPL3, PKN2, MKRN3, TSC22D1, TTC7A, CDK18, DNM1L, DENND3, SPIDR, TOX, NRXN3, ZWINT, TACC1, GNAQ, TSPAN14, GRIA2, MYO1G, RNF4, NUSAP1, BRD2, RPL23A, CPEB3, CTDSPL2, CEP152, POLR2J3, PRRC2A, APC, NUFIP2, RPL10A, RPLP0, RIF1, KMT2C, APBB1IP, STK4, ITGB1, P2RX7, TFEC, ZNF846, SNRNP70, SIRPA, CTSS, GPR155, STAU2, HSP90AA1, DMXL2, ACAP2, PPP2R2B, RUNX1, CX3CR1, KLHL6, MTF2, ABI2, RYR3, GNG7, RPL26, IPO9, FAF1, WWOX, CELF2, FMNL3, APOC1, RNF144B, JUND, TMEM259, FRMD4A, HSP90AB1, RPL23, NUF2, ADGRB1, ANKRD26, BUB3, TBXAS1, ASAH1, TIA1, DTNB, RPL7A, SRSF7, RUNX3, IL4R, CADPS, SF3B1, HERC5, MOBP, SRGAP1, LAMP2, TECR, IRF8, PARP1, MYT1L, PTPRC, PLEC, PEBP1, TIAM1, KIF26B, DENND1A, RUNX2, TAB2, LPIN2, PRPSAP1, LDHA, NUDT3, VGLL4, NCAN, ANK2, TLE4, TPX2, HECTD1, ADAM17, RFC1, MED13L, SRGAP2C, ITPR1, INTS10, PREPL, STXBP5L, ZNF106, P2RY12, CST3, SNX13, SERPINB9, ATF7IP, HAMP, DCC, CIRBP, PICALM, COG4, IFNGR1, CPE, TBC1D8, SMYD3, RPS11, RANBP2, NFAT5, ZFAND3, JPH4, POLQ, MYCBP2, SESN3, PGM5, CD46, NUCKS1, MAN2A1, ST8SIA4, YWHAH, FNBP1L, DEK, UST, CIITA, IFI16, STK38L, NKG7, PDXK, NFIA, NPL, IRS2, KCNMA1, ATRNL1, TBC1D19, ARB2A, ITGAV, MAP2K1, MYO9B, PPIB, HNRNPLL, LSM8, CD74, ANLN, CPEB4, DOCK5, MCL1, SPG7, MT-CO3, NFASC, SLC24A2, BCLAF1, DPP6, PLXNB1, RPL38, MKLN1, RAB10, ZHX3, TPR, HIP1, ARIH2, SYNGR2, MBD4, ABR, HLA-DMA, CLK1, C9orf72, ARPC1B, CHN2, COTL1, SUGP2, PRKCQ, HEXA, DDX24, HSPA5, VPS36, GATAD1, RPL21, PIEZO1, RBL1, BAZ2B, POLD3, MSI2, SMAP1, IMMT, CD96, PECAM1, UHRF1, STAT6, ITM2C, FLRT2, ARL17B, ORC6, SYK, SLC26A3, ENO1, SCN1A, SLFN13, HMGN1, TLR5, IRAG2, UPF3A, EPN2, CDC42BPA, S100PBP, IDH2, OXA1L, NKAIN2, RPS4X, GUK1, ARHGDIB, TAOK3, NISCH, PCF11, FGF14, PRNP, TNS3, MT2A, PKP4, TRIM22, SON, CD55, LUC7L, NF1, VPS29, SLCO2B1, RCN2, MAML2, GARNL3, HNRNPA2B1, USP24, SESN1, H3-3B, RABEP1, CHST15, RNPC3, ATP6V0A1, PTBP1, SNX5, LYN, NACA, HNRNPD, EML4, PIP5K1B, PKD1, HLA-DPA1, RPSA, PSD3, ZSWIM6, HDAC9, CTSA, HDAC8, VPS13B, SRGAP2, MPHOSPH9, STXBP1, CDK10, SYTL3, PEAK1, PDE1C, CCNY, ASIC2, SMAD2, GRIK2, GRIA4, DPYD, SFSWAP, TNRC6A, HLA-DRB5, RAD51B, RRM2, IL18, AHI1, NAV1, CNTNAP2, HNRNPDL, INPP5D, SCD, RSRC1, IL10RA, CYBB, MEMO1, PTPN18, ARMC9, PFN1, RHOA, PHLPP1, MS4A7, ANKLE2, CD81, CREB5, MGAT1, EPB41, TCIRG1, PRPF38B, CENPM, IRF5, AGBL4, ITPR2, KCNQ3, IL1RAPL1, AGTPBP1, UBR4, BIN1, ARAP2, CADM1, SEC14L1, HECTD2, RPS21, CADM2, AUTS2, MAPK1, UBE2I, MTMR4, CYBA, SMC2, ABCC5, TF, MAPK10, MT-ATP6, PPP6R3, AQP4, CNOT6L, SCAF11, SLA, NTM, SAT1, SACS, CBX5, NEDD4L, FLNA, CDCA3, RPS3, ESCO2, BCAP29, ECHDC2, ALCAM, GTF2H2, CHCHD3, TPT1, ZNF207, BRCA2, GNLY, LY86, NAP1L4, CBFB, RPS5, BACH1, SERF2, SLF2, A2M, ACAP3, CTSC, RBM17, AEBP2, AQP9, ASPM, SHOC1, HSPA1A, MAFG, ATP2C1, PTK2B, C1QC, ABHD12, OGT, ADGRV1, MT3, RPL36AL, TMSB10, BMPR2, PIM1, NCKAP5, CLASP2, TUT4, JAK3, NUCLEOLIN, MDM4, STK3, DCLK1, MLLT6, ANOS1, ARHGAP5, NRGN, ANKRD17, DST, RIMS2, SYT1, LYVE1, ARPC3, AOAH, PTPRD, CEP295, MAN1A1, ALPK1, NCAPD3, FOXP2, ITGAL, IQGAP1, U2SURP, MT-ND1, CACNB2, TMOD2, MT-CYB, UMAD1, RTN4, POU2F1, CD247, MSN, KCTD12, MYO1E, IL6ST, ZNF100, SFXN5, KLF6, MAT2A, MYL6, ATXN1, PRIMPOL, VPS13C, RPL13, LRCH1, TMSB4X, USP37, IQGAP3, AFF1, SRP14, MTSS1, GMPS, SELENOW, BAX, NCBP3, FCGBP, MCF2L, MGAT5, NOTCH2, MAP4K5, RPL6, ALDOA, GOLM2, NABP1, CD86, MYO5A, OLFM1, CDC42SE1, PTPRE, PAPOLA, PARP2, HIVEP3, JAZF1, CD63, COXFA4, CNTN5, AP3B1, HLTF, ACER3, RPL17, DNM3, RNMT, TANGO6, ARHGAP32, CCDC18, AKNA, YPEL3, CHCHD7, VPS13A, RBFOX1, UTRN, N4BP2L2, LBR, ANAPC16, CHST11, CEP57, LPP, ANXA4, NLGN1, NCALD, ANKUB1, DIP2A, GTF2I, HLA-A, HLA-DRB1, SPARCL1, UBL3, PAQR8, ARID4A, ATP1B2, PRMT2, H2BC18, ARMH4, NFATC2IP, ELF1, PCDH9, CENPP, NHSL1, EDIL3, H2AC6, ROBO2, AAK1, ARHGEF3, HCK, ALOX5AP, ANKFY1, SPECC1, CD164, STARD13, CLASP1, TNK2, XPR1, SF1, SERP1, CDK5RAP2, PCNX1, RPS6KA5, BIRC6, TYROBP, EIF4A1, ASPNAT, FARP1, CLDND1, MAP3K1, RPL9, DHX9, TJP1, GRIN2B, FSCN1, CMKLR1, PDSS2, ZC3H14, DDX46, RORA, ZNF680, FOXN3, H1-3, TRABD, ARHGAP4, CYTH1, QKI, ARPC2, CCDC88A, FUT8, NFE2L2, COLGALT1, MCM3, RHOB, PCM1, WWC2, RPL31, VMP1, MIB1, ZBED5, SLC2A3, FGF12, SAFB2, ADCY7, PDZD2, KCNIP1, B2M, GRAMD2B, TPM3, DDX3X, TMEM163, RPL18, XPO1, FBXO11, CPED1, DIAPH3, TPI1, PLCB2, SIMC1, CENPU, MAP3K5, BOD1L1, TMEM165, CAPZB, ARL15, KANSL1, ITK, SPTAN1, U2AF1, PHF21A, BUB1B, LCORL, MBD5, SEL1L, EIF4G3, PRKACB, PPIL2, MIS18BP1, PLEKHA7, PLD1, MKI67, LST1, PTMA, TBCK, PPP3CA, NCK2, STX16, ERC2, CREG1, RIC1, CRYAB, SLC4A10, TGFBR1, PSAP, PRRC2C, DIPK1A, GLUD1, THY1, CARD8, PAN3, TBC1D14, PIP5K1A, COMMD10, LPGAT1, RPL8, SNTG1, IL17RA, CEMIP2, CNP, CDK6, NTRK2, PTGDS, ZNF292, ARNT2, MELK, MNDA, HMGN2, RPS25, DLG1, TIAL1, CNTLN, ALOX5, ATRN, PPP1R16B, RPS6KA2, ANKRD44, IQCJ-SCHIP1, ACADVL, CDYL, EDEM3, ABCB1, PTPRZ1, TBC1D22A, FKBP5, MAFB, PRKCD, FRMD5, ITGA9, PRPF8, HSD17B11, RGS12, TMED9, ARID4B, PNISR, AHNAK, MAP2, PTPRJ, EPB41L3, POLE, KMT2E, TUBA1A, SSH2, PXK, RPL37A, ZNF638, JUN, MYO9A, POLK, OSBPL9, DOCK11, SPATA13, EEF1A1, DUSP1, PARP8, DCP2, USP6NL, HMGB1, RPL4, DDX42, TPD52L1, RPL5, FAM177B, CNTRL, PBX3, PABPN1, VSNL1, THOC2, ADPGK, LRRFIP1, RPL34, CEBPD, CNTN2, PLXNC1, RPS13, ACTR3, GRM3, KIF1B, BLNK, SGK1, KLF12, HLA-DMB, KIF21A, FBXL20, GRAMD1A, SKAP2, HSPB1, CCP110, PUM3, TCF12, HLA-B, CANX, ARHGAP21, KCTD7, PTBP3, VASH1, KIF5B, LAPTM5, RASGEF1C, CKB, MAPK14, COX7C, RPLP1, LPAR6, METTL17, TULP4, TTC14, FOS, GPRC5B, RPS18, LRP4, SLFN12L, ATP5MC2, HIPK3, RPS6KA3, TOPBP1, ARRB1, KAZN, AOPEP, CSNK1D, CARD11, NUP50, AGFG1, FANCA, LRMDA, RPL27, H2AZ1, ZC3HAV1, BCL6, SPATA6, PREX1, MAP2K5, NR3C1, ACTB, LMNB1, LCOR, HIPK2, MAML3, NDRG2, CREM, PHF14, TTC3, ST6GAL1, POU2F2, UBN2, PARP4, SNX6, SRRM2, CALR, HERC2, CLSTN1, LCP2, MORF4L1, ID2, CHORDC1, NSL1, RIPOR2, PCNX2, ATP5F1E, RAPGEF1, EIF3A, RPL32, BST2, KHDRBS3, DYRK1A, BCL2, CXCR4, PLCB1, UQCR10, RPL29, SF3A2, ARHGAP18, NAALADL2, CAMK1D, LYST, HSPH1, CPM, FCHSD2, TNFRSF1A, PRUNE2, NHLRC3, ABCA2, PTTG1IP, ST6GALNAC3, LTBR, FCER1G, RASSF1, FAM13A, RFX3, NRXN1, CREBZF, PLEKHA2, NOVA1, NALF1, LENG8, ATF6, LIMK2, LRP1, TACC3, ITGB2, RYR2, ZBTB20, GGA1, NRIP1, ZEB1, WASHC4, ANKRD36C, UBA52, FUS, DNM1, KIF20B, CLIC1, ADAR, PDE3B, CD47, PFKFB3, PPP1R10, RPS23, ENO2, TRIM14, AHCYL1, RPS16, TROAP, P4HA1, ATP1A2, LIMCH1, SYNE2, PGGT1B, ABCA5, DHFR, CORO1A, RPL15, NT5C, RPL28, ANK3, AFF4, SFMBT2, CTNND2, GATAD2B, MBTD1, GRIN1, ZNF91, SPCS2, EWSR1, PLEKHH1, PRKAG2, RREB1, FCN1, EPM2AIP1, STK17B, ATP2B2, CLU, MACF1, FNBP4, DDX11, STX7, GABBR2, GJA1, PAFAH1B1, H2AC19, FYN, RPL10, UNC79, RASSF8, FANCI, YBX1, ARHGAP11B, PTAR1, PCDH15, TANK, HAVCR2, RYR1, CCDC88B, SLC2A5, SPOCK3, TMEM65, HEATR5B, CERCAM, DLG2, ATAD5, PDS5B, VSIR, AKAP13, BRD4, CSF1R, BPTF, RNF130, ZNF83, SAMD12, CD44, S100A8, CD83, DEPTOR, CD53, MYO1F, RGL1, SUPT20H, RPL41, IFITM3, TMEM156, CSMD1, CLDN11, RERE, CRADD, STAB1, RPL18A, C1QB, L3MBTL4, PCED1B, ETS1, PRC1, PNRC2, MAGI1, UGT8, FHIT, CLTC, YWHAG, SF3B2, FNDC3B, GPSM2, SRSF11, RABGAP1L, CEP170, RPS27A, LRRC4C, TLK2, APLP2, ENOSF1, BTG2, RBM47, LHFPL2, TMEM144, C1orf162, ABCC4, TXNRD1, NNT, SRRM1, CD14, FBXL5, CAMK2N1, RIN3, TPCN1, NPC2, FAU, HNRNPU, PHACTR1, GSTK1, TIAM2, LRRC37A3, DICER1, AURKB, GRM5, MIA3, EPB41L2, SPI1, FRMD4B, ARL5A, SLC27A4, UQCRB, MFSD1, SYNE1, SAMD3, GUSB, HLA-DPB1, SRSF1, HSPA9, CDC42SE2, RIMKLB, CARMIL1, ASPH, LIFR, TRPM2, DOCK7, CYTIP, PPM1K, ARSB, LYPLA1, KCNK13, RNF149, NUP58, WAC, FNDC3A, NAMPT, MYO19, MAP3K8, ARID5B, ACTG1, GON4L, AKAP9, BAIAP2L1, CALM1, PRP4K, ZEB2, SRGAP2B, TRIM38, NEK7, FTL, ASH1L, MT-CO2, SCIN, ARPP21, RBBP4, NIPBL, DAB1, TBC1D4, GRK3, PHF19, NUMA1, FKBP15, TCERG1, BLTP1, KCNH8, RPL36A, PLSCR1, ARHGAP24, NBPF1, KATNBL1, CYFIP1, ATG5, ADGRG1, JARID2, ZDHHC21, RBM25, ZRANB2, ADGRL3, NRDC, DDX5, GAB1, PPP2R5C, WDPCP, SPOCK1, ELL2, IFNGR2, ASAP1, ZNF710, AMBRA1, FMN2, CCDC14, KCNMB1, RPS15A, GAB2, PACS1, DIP2B, CHD5, TAL1, AGAP1, REV3L, APMAP, ANXA5, GOLGA4, USP22, DDX17, SKP2, RBMX, MASTL, MED12L, FBXW7, ERICH1, DDIT4, NAIP, GABRB3, USP33, ATP1B1, KNL1, RNPS1, HPGDS, FGD4, STK17A, SOS1, THEMIS, DSE, COL5A3, PCCA, SLC25A37, PATJ, GCC2, SDK1, DNAJB6, ATP8B4, KCNQ5, ICE2, TYK2, ZMYM2, SLC5A3, EED, EXOC4, SLC11A1, VCAN, KIF14, MBP, NKTR, ATP2B4, CLEC2D, ANKRD12, HNRNPH3, MT-CO1, CTBP2, PRKCB, FLI1, ANKIB1, NBPF14, SCAPER, RASA1, CKAP2L, HSP90B1, ITPKB, TNR, ATG16L2, TNFRSF1B, DOCK2, ANKS1A, CTTNBP2, ATF7IP2, ZFP36L1, TRMT1, NTRK3, BCL11B, GPCPD1, RPS20, GAPDH, FAM149A, DDX39A, DOCK8, ZFP36, ITGAX, HSPA8, SIK3, PLXDC2, PIP4K2A, SYP, CSMD3, HELLS, FGD2, DISC1, C6orf62, ASXL1, MACROH2A1, AIF1, ATP13A3, XAF1, LRRC7, ZC3H7A, CAMSAP2, TSPO, DPP10, EIF2S3, PLD3, UBC, MEF2A, OXR1, DOCK4, UBE2K, SANBR, NFIB, NSD1, XKR4, CFDP1, FRYL, SLCO3A1, SORBS1, SH3TC1, CCSER1, ENC1, SIPA1L3, CELF4, PTPRK, STAT3, SARAF, TSC22D4, CYRIB, TTYH1, PSMA7, ARHGAP11A, SOD2, CSF3R, SRSF2, MLEC, FMNL2, SLC27A6, TUBA1B, ETV5, CALCOCO2, CDC42, MLXIPL, FGFR1OP2, GSN, SIGLEC10, MAP1B, NRP2, ATG7, ARL6IP1, BSG, CENPC, NAP1L1, IPCEF1, SRSF5, PTPRG, SGO2, NHLRC2, HEPACAM, GNB4, GPHN, CD84, LINGO1, RRBP1, RPS24, MMS22L, PPFIA2, LRRTM4, DOCK3, DELE1, HIF3A, PTBP2, RHBDF2, SPTLC2, SRGN, RPL27A, SDCBP, FDPS, SRSF4, RNF150, PABPC1, GDI1, EVI5, ARHGAP25, IKZF1, TRPM3, DNAJC3, FGR, CPQ, WDR6, SUMF1, ANP32A, FUT9, UBE2D3, PLCL2, MSRA, IDS, RPS19, CTNND1, GZMB, ADGRB3, MTAP, RPS2, SLC38A9, BTG1, BRCA1, RSRC2, CAP1, MS4A4A, NCOR1, EZH2, MTHFD1L, MAP3K3, ARHGAP22, PKM, PCNT, NBEA, RNF13, CSRP1, KCTD16, STMN1, RHOT2, RGS7, ANKRD11, MTUS1, ERBIN, GNA13, ADAP2, ARHGAP6, IMMP2L, CAST, CKAP5, LIG1, HERC1, CKAP2, TRIM2, QDPR, MT-ND3, ELF2, S100A11, CHSY3, BAZ1B, TNIK, PILRB, FCGR3A, ACAP1, CREBRF, HERPUD1, MPRIP, VCP, RPL39, NRXN2, MCF2L2, RASAL2, TXNIP, S100A9, RPL19, CHL1, BMP2K, APLP1, TANC1, LDLRAD4, C1orf56, MEGF9, EEF1D, THEMIS2, ARRB2, RAB3GAP1, HMBOX1, VAMP8, LCP1, SLC11A2, CALM2, LTA4H, CD37, ZFHX3, PMS1, TAF1D, RB1, HMGN3, CMIP, GTSE1, PADI2, ANGPTL4, USP15, CTSD, CASK, VPS4B, GLUL, MT-ND2, GDI2, NSMCE2, TUBB, DHX15, RPL37, SRRM4, LRRK1, UGCG, BRIP1, GLDN, ZNF714, SOS2, XPO5, CLMN, TRAPPC9, NCAM1, DGKZ, LETMD1, RACK1, CNPY3, EEF1B2, ZFP36L2, NBEAL1, GCA, LILRB1, KLRD1, SLC8A1, RPS12, WAS, PARP9, LARGE1, BAZ1A, REL, ATXN10, RPL7, RASA2, LAP3, PSRC1, SFT2D2, DENND11, ATP6V1B2, TBC1D1, SREK1, FAM135A, SLC9A9, SLCO1A2, SLC15A2, RASGEF1B, NCAM2, RFC4, GOLGB1, CHD7, SPCS3, ARHGEF7, ATCAY, MAP7, ACSL1, WSB1, LARP7, MS4A6A, NASP, ETV6, FAM111A, NFKBIA, YWHAB, BCOR, NUP107, NFKBIZ, ATM, OPCML, PCBP1, SLC35E2B, GRM7, TRIM9, ARGLU1, RPS28, DSCAM, STK38, SBF2, ADGRE5, TMPO, CAMKMT, DLEU7, ENTPD1, TLR2, DCAF6, CD163, CASP8AP2, SGIP1, HMGB2, PPIG, SPTBN4, RALYL, SLC25A18, GPM6B, ZNG1E, IQGAP2, ADCY2, EIF4A2, PGK1, CFLAR, IFFO1, IFI44L, NDFIP1, RAC1, RPL13A, ZNF536, MVB12B, MDGA2, SNAP23, FNBP1, EVL, G2E3, MT-ND4L, STAT4, PDE4DIP, MKNK1, MCM5, PIK3R1, CEP192, NCKAP1L, DUT, LRFN5, SMC4, PRF1, PURA, PEX5L, P3H2, ADD1, NRG3, FOXP1, KALRN, MAPT, H2AX, TRIM56, RPS10, GEN1, PDE8A, DYNC2I1, HNRNPR, SPPL3, CIT, UBE2G2, THRB, SETX, RBBP7, PYGL, HSPD1, PDXDC1, MRC1, LRRK2, LRP1B, SMCHD1, AMER2, ELMO1, PTPN2, INO80D, EXT1, LMTK1, ATP2B1, ETS2, BIN2, SLC38A10, ANKRD13D, MT-ND4, PFDN5, RPS29, RPL36, SMURF2, GNAS, TTLL7, PNN, CENATAC, PRKCH, CTSB, MPHOSPH8, MESD, RAP1GDS1, RPL3, UVRAG, ATAD2, ILF3, HSPA1B, ATP8A1, RESF1, CCNT2, OLR1, PPIA, DPP7, LIMS1, KCNIP4, SRPK2, MCM8, PLCG2, NIBAN1, PDE7A
Column: 41467_2021_23111_MOESM10_ESM.xlsx-DEGs_by_Cluster_Human_microglia-gene; 41467_2021_23111_MOESM16_ESM.xlsx-5f-gene
Caption: human entorhinal and prefrontal cortex samples from 4 independent datasets51–54 (total 11,931 microglial nuclei, 29**8**)  Supplementary Data 8

Genes (730): PMVK, POLE4, PLCG2, ATP1B3, GNPDA1, TMEM176B, PTGER2, ADPRS, SELENOT, CYB5B, TIMM8B, ADGRE1, ATP5F1C, ARL1, TM7SF2, MMAB, PRKCB, GALNT6, MYH11, MTHFD1L, WSB2, COQ2, PLPBP, DNM2, ITSN1, BLVRB, TPM3, SEMA4A, EBP, PLOD2, PHF20, STC1, RHOQ, FGGY, SLC38A7, SDCBP, LAP3, EIF2S2, PCK2, CNDP2, BCKDK, PUM3, PDE3A, GCH1, DNPEP, EDNRB, BRIX1, LSM10, PMP22, CES1, CLTC, GEMIN4, SIL1, MPV17, FSCN1, MRPL24, TMEM273, OGFOD1, GTF3C6, CPNE8, ZCRB1, DDX24, SNX24, TMEM11, DENND2D, ANKLE1, VCP, MAK16, SLC38A6, EHD4, RRP12, MAPRE2, UBE2N, ADA, HSPH1, TPMT, SLC36A1, PLEKHB2, NDUFV3, ESF1, SDHB, FADS1, DDX56, YWHAZ, HK3, PPP2R3C, UMPS, HM13, MRPL52, P2RY6, ATP5PO, KDELR2, PA2G4, CLC, SPG21, NAGS, CD163, DNASE2, ATP13A2, JPT1, PLOD1, ZNF239, RAB5A, SELENOW, NSFL1C, RASL10A, THOC2, DBI, SNCA, PLXNA1, RAB1A, MAFB, CD163L1, PADI4, VIM, NOP10, SMIM3, RAD23A, SERPINB1, BTBD10, GAS7, MCEMP1, GPR35, ISCU, TUBA1A, RTN4, MFSD1, FAH, PIP5K1B, MS4A7, CD59, KMO, SH3TC1, CCDC167, PRXL2A, MIIP, PLAU, MGLL, PRPF40A, PSMD11, DMWD, RABEP1, S100B, EBI3, THAP8, GGA2, LAMB3, HMOX2, SLAMF7, HSD17B4, ACSL3, RAB18, TMEM167A, PCED1B, MITD1, OAZ1, SMIM15, PDP2, PSMD7, SRI, CTSC, COTL1, GATM, TIMM10B, RHOG, ELOVL6, CUL5, TXNDC17, NDUFB3, EMILIN2, CFL1, PARVB, TEX10, YIPF6, NUDT9, FARSB, CTNNBL1, RAC2, ASB2, DNAJB11, DNAJC24, CMAS, GSDMA, UBAC1, EMP3, PDCL3, SNRPG, ARHGDIB, NPL, TRMT6, DNAJA1, CCM2L, GART, TRIM8, RAB10, MVD, RNH1, RAP1B, SLC50A1, COA6, CISD3, EHBP1L1, IL21R, SLC39A6, TUBB, CRYBB1, CHMP2B, IDI1, NDUFAF2, SNX3, VPS29, C1QB, HDHD5, SOD1, PSMD1, PIH1D1, AP2S1, ARLN, PRR13, RPF2, RABEPK, DPM3, MYDGF, PSMA1, PIK3R6, RAP1A, ING2, ACTN1, FDFT1, MYO10, PDXK, MT1F, ACTR1A, ARF1, BATF, MBD4, CD93, RELT, DIAPH2, DKC1, ARPC2, DCXR, LGALS8, NCF2, SLC2A5, CASP4, UQCC5, ITGA7, RTL8C, AIF1, TUBB2A, NRP2, RPS19BP1, CFAP36, CMKLR1, CMSS1, HSPA9, TTC1, ME1, FCN1, EBNA1BP2, HEG1, THEMIS2, CEACAM3, FLOT1, SEH1L, PGD, ATP5MC3, PCYT2, CMC1, ACSL4, KLHDC8B, SMS, EEF1AKMT1, EIF2S1, ACP2, NMRK1, DYNC1H1, ATP6V1D, SQOR, PHF19, S100A12, LGMN, GLRX, NEFM, ACLY, KYNU, DDX1, TTC9C, GSPT1, NLN, ABRAXAS2, AKIRIN2, MT1X, FLACC1, CALU, RNASE2, ACAT2, MSMO1, CALM3, SREK1IP1, MKKS, LIPT2, NDUFAB1, C1orf74, RNF181, SINHCAF, BNIP3, ALDOC, RABIF, METTL5, SLC16A10, CREG1, STARD3NL, ABCF1, TIMM17A, HSP90B1, MVK, SNX11, HS3ST1, IGF2R, TOM1, CALM2, CXCL13, PRDX1, KCNMB1, ZCCHC17, SQLE, SERPINB6, CHI3L1, KLHL18, HUS1, TNFRSF10A, ERG28, CDH1, GMPPB, PDLIM5, FDXACB1, S100A11, FAM50A, MAPKAPK3, RNMT, MTF1, MRC1, PDZD11, CDC27, PYM1, STMP1, RASSF4, DGKG, COX7A2, S100A8, POLR2L, SLCO2B1, BRCC3, CAP1, ASCL2, RDH11, NEK11, CRCP, YBX3, CYSTM1, PGK1, TFE3, DERL1, MORF4L2, UNC50, CORO1C, COMMD1, R3HDM4, MMP12, FKBP4, TMED10, IL10, STIP1, GLRX2, NCDN, LACC1, COA3, IARS1, PANK3, SEMA3A, TMEM37, GRAMD4, NCLN, STXBP2, MDH1, TMA16, UCP2, TRPV2, ELOC, DYNLL1, COX17, CD300E, CCDC93, USP14, GPR85, DGKA, NME1, EXOSC4, HIGD2A, RAC1, SDC2, RGS19, YWHAB, LGALS3, ANK2, PSMB2, DEF8, NOL7, TMEM63C, NARS1, SAMSN1, KCNMA1, SNX6, MFSD2A, G0S2, PSMD2, POMP, SAPCD2, DNAJB1, RER1, PNKP, KCNC4, NOP58, ISOC2, SNX20, IL6, PLBD1, VNN2, TMEM70, XRN2, LIMK2, FAM174A, NSDHL, CLPB, FPR1, APEH, FGFR1OP2, COMMD7, CCDC12, NDUFA9, PFN1, DDX18, GCLC, DENR, EXOSC1, UTP18, LITAF, ATP6V1F, VAV1, MBOAT7, FARSA, CD320, GALM, TESC, OAZ2, PSMD8, TCAIM, SEC11C, PPAN, NOP16, TMSB4X, TPD52L2, CAPZB, TMEM165, ANXA4, FERMT3, ABLIM3, HSPA5, RRP1B, DUSP3, RBP4, IL10RB, SPAG4, MLLT11, FADS2, RHOBTB3, GFUS, DNTTIP2, TMEM138, SPA17, AARS1, AHSA1, PPP1R7, ACSS2, ZNF764, LYN, VMA12, DCAF13, HNMT, FKBP1A, THUMPD3, HSD3B7, CCT7, UBASH3B, SPATA6, CHCHD7, UTP11, CIAO2B, NISCH, ACOX3, YIF1A, LIMA1, TSLIG3A, YARS1, TNFRSF1A, LPAR5, COXFA4L3, TFRC, EIF2B3, NKG7, CHORDC1, EML4, SASH3, PPIF, CHCHD4, MYEOV, DYNC1LI1, GPBAR1, LIMS1, AQP9, SMIM30, SRM, CD81, LRRC25, FCER1G, HAMP, GALE, SLC75A1, LAIR1, PSMA3, LARS1, WBP2, SEC13, EIF5B, RHPN1, MRPL3, SOWAHD, ACTR3B, BASP1, PDSS1, ATP5MF, CALM1, TSPAN4, MCUR1, PCMT1, ADAP2, STOM, TCEAL9, ANXA6, SLC16A7, ZNF397, PTRH2, LIPA, SLC25A19, UBE2M, PDIA4, TIPRL, SH3GL1, CD82, SFXN1, ANAPC13, GTF2H5, LILRB2, GOLIM4, POR, ANKRD22, SLC25A1, SLC29A2, HAGHL, ADGRG3, PWP1, USB1, HSPA4, HDGF, MYO7A, ZNF790, AIFM1, MAN1C1, SSBP1, BMERB1, TRPV4, SFXN3, BCAP31, BEST1, ATG7, GNL3, TMEM86A, ZDHHC19, C1QC, GNGT2, IKBKE, VDAC1, CACYBP, IFT122, SLC39A13, NDUFC2, BLZF1, MLC1, LYSET, EIF5AL1, SYT11, DRAM1, MRTO4, RPAP1, MCRIP2, UBE2A, KREMEN1, EIF4G1, TYMP, BCCIP, GDA, EIF5A, H2AJ, MRPL36, NUTF2, C1orf122, NDUFAF4, BOLA3, PSMB6, HOXB7, NEFH, VAMP8, AK2, LSS, JUN, NFE2L3, ZMYND8, PPP1R8, ACOT9, LILRB5, PMFBP1, EIF2B5, PARP1, PNPLA3, MANF, FAM20A, PBXIP1, CYCS, ITGA5, UCHL3, PLOD3, RARS1, FZD5, LPIN1, HMGCS1, SAXO6, LAMTOR5, SLCO4A1, NBEAL2, ANKDD1A, NFAM1, ASAP2, HSPE1, TMBIM6, TMIGD3, PSMB3, CASP5, MAGT1, ATP5MK, PSMD14, SNU13, ZKSCAN4, ABHD12, DAB2, ALG3, NANS, MYL6, MCTP1, CD48, RBX1, QTMAN, SLC35A5, DAD1, DDIT4L, SLC4A8, AUP1, VPS35, TOMM40, CHTF8, PDCD5, IDH1, AP3S1, CLMN, S100A9, SIGLEC10, NDUFA6, AHCTF1, TMCO1, SOCS3, EFHD2, MRPL18, HSBP1, HMOX1, LARP4, CCT3, SIGLEC9, EIF4E2, MTCH2, PSMB7, ZCCHC10, CRELD2, ATP5F1E, BRI3, LILRB1, DHCR7, RNF175, POLD2, INSL3, ABHD3, EDEM2, UTP4, PPP1R14B, MRPS6, LGALS1, HSP90AA1, PSMD13, HK1, CD226, CNIH4, SUCNR1, GRPEL1, VAT1, PJA1, CYFIP1, LY96, S100A10, ALDH16A1, CISD1
Column: 41467_2021_23111_MOESM16_ESM.xlsx-6f-x_1

Genes (795): PLOD3, SREK1IP1, EIF4G1, POLR2L, ITGA7, NSFL1C, TIMM8B, PARVB, PNKP, PPP1R14B, RNH1, MMP12, USP14, ABRACL, NUDT9, SPAG4, HEG1, CHCHD4, CYFIP1, MAK16, GNPDA1, RABIF, ALDOC, PANK3, AIFM1, SNRPG, NAGS, PCBD1, SLC16A7, GNGT2, DKC1, YIF1A, C1QB, MRC1, PDZD11, POLD2, COA3, TUBB, SASH3, RHOG, TMBIM6, NFE2L3, HK3, ARPC2, VPS35, TMEM273, SH3GL1, S100A9, EBP, RER1, DGKG, OXCT1, GATM, EGFL7, GAS7, ABLIM3, SAPCD2, FLACC1, SNX11, AIF1, PDSS1, TXNDC17, GRAMD4, LDHA, FADS2, CACYBP, LIMS1, RRP1B, VCP, ASAP2, CD48, NEK11, TRMT6, ADGRG3, CHCHD7, ATP5MC3, DRAM1, ACAT2, CTSC, H2AJ, LGALS3, CCT3, DENR, TSPAN4, CMKLR1, HSPA5, TMA16, GOLIM4, PPP1R7, SELENOT, RPF2, TMEM37, ITSN1, MRPL52, TRPV2, PSMD11, GALM, SEC11C, ALG3, PRDX1, CNIH4, PCK2, ATG7, TMCO1, TMEM63C, PIP5K1B, FPR1, DYNLL1, RPAP1, FKBP2, CXCL13, PIK3R6, CPNE8, UBL5, ITGA5, MAPRE2, MYO10, NCLN, MAGT1, ARL1, HMOX1, PRXL2A, NEFH, PIR, IDH1, SLC25A1, DNAJB1, ALDH16A1, ABHD12, MAN1C1, PLBD1, FASN, SDCBP, MRPL24, LITAF, GALNT6, AK2, CD2, EMILIN2, YIPF6, DUSP3, FAM174A, ZNF764, UAP1L1, GCA, NANS, USB1, EXOSC1, CDH1, PARP1, ASB2, COMMD1, STOM, FCER1G, C1orf122, IL21R, HSPH1, DEF8, BTBD10, ERG28, LILRB3, BOLA3, EIF5AL1, MT1X, PADI4, BCCIP, MRPL36, HK1, FDXACB1, DYNC1H1, SFXN3, NRP2, LAIR1, PDCL3, ZCCHC17, VAT1, ADA, TCAIM, TRIM8, RHPN1, NDUFA9, PNPLA3, HM13, NDUFA6, BRCC3, PDE3A, BEST1, C1QC, AP3S1, GLA, PDXK, ZC3H12D, SOD1, SLC2A5, ATP6V1F, PRR13, SH3TC1, TIMM17A, EIF2S2, ZDHHC19, ACSS2, SEC13, DAD1, ZNF790, RPL22L1, ACTR3B, SAXO6, FUCA1, SLC4A8, R3HDM4, EML4, RELT, LILRB1, KCNMB1, RAB18, ANXA2, MS4A7, UQCC5, GSTO1, DIAPH2, PSMD1, TPI1, IGF2R, CFAP36, PFN1, DAB2, IL10RB, SLC39A13, SLAMF7, GDA, P2RY6, ACOT9, VPS29, ACOX3, ZCRB1, CLPB, DENND2D, CD82, CASP5, SMIM3, VEGFB, LY86, PYM1, MCUR1, STMP1, SMIM15, RAP2B, KYNU, HSBP1, CMSS1, ESF1, RPS19BP1, CLMN, HIF1A, STARD4, NDUFC2, INSIG1, TSLIG3A, TOMM40, AKR1A1, DDX56, VNN2, GPBAR1, KREMEN1, PGD, MRPL18, MYDGF, EIF2S1, ATOX1, VAV1, CDC27, MYO7A, GPR85, CD320, UCP2, EMP3, CASP4, LARP4, ZNF239, LAMB3, MRPS6, BLVRB, MTF1, LDLR, RHOBTB3, RRP12, TESC, CHI3L1, HSD17B4, CAPZB, PSMB7, SMIM30, LGMN, PCED1B, PLCG2, SLC25A19, ACSL4, PPIF, SPG21, MFSD1, PSMA3, PMP22, NCDN, ANXA4, KMO, ZMYND8, CLC, INSL3, RAD23A, CORO1C, CMAS, THEMIS2, SEMA3A, ARF1, SLC38A7, CHTF8, KDELR2, PSMA1, ATP5MF, PMVK, FSCN1, CTSA, THOC2, PLPBP, PGK1, PMFBP1, HDGF, PSMD13, UNC50, STARD3NL, SLC16A10, PKM, TM7SF2, BCKDK, LAMTOR5, MCRIP2, TIMM10B, MTCH2, CD81, RNASE2, HNMT, HMOX2, CRCP, TMEM138, CES1, ELOVL6, CTSL, MLLT11, SLC36A1, CD93, S100A12, ABHD3, HSPA4, HSPE1, AUP1, CMC1, NME1, ELOC, STXBP2, TMEM176B, FKBP4, EEF1AKMT1, DHCR7, SNX20, SLC50A1, SLCO4A1, HMGCS1, LPIN1, CCT7, ARLN, NDUFB3, CTSB, NOP58, ATP5F1E, SIGLEC1, RABEPK, TUBB2A, ADGRE1, HAMP, NPL, THUMPD3, ATP5F1C, HOXB7, PLEKHB2, MT2A, CTNNBL1, UBASH3B, DMWD, RASL10A, SEH1L, MMAB, DNM2, RABEP1, CFL1, SAMSN1, S100A8, RHOQ, DNAJC24, NFAM1, CALM1, LY96, COX7A2, ATP13A2, PHF20, ATP5PO, FLOT1, TPM4, TEX10, SLCO2B1, UPP1, ADPRS, XRN2, ASCL2, MYH11, NRP1, LYSET, PPAN, EIF4E2, PDP2, CNDP2, LMNA, FCN1, AARS1, FTL, ALDOA, FAH, FADS1, GSDMA, COX17, SQOR, NARS1, PDIA4, ACTR1A, NDUFV3, LYN, NCF2, APEH, MPV17, MLC1, EIF2B5, ZNF397, MITD1, GPR35, SDHB, PROCR, ADAP2, IFT122, LSS, MANF, POLE4, PPP2R3C, TSPO, PTRH2, SDF2L1, ME1, MCTP1, DPM3, NUTF2, HIGD2A, ISCU, RNF175, PCMT1, RAC1, GLRX2, PRPF40A, LAP3, UTP11, CCDC167, ACP2, IL10, RTN4, EHD4, GCLC, VDAC1, LIMA1, GRPEL1, GNL3, DHCR24, PUM3, PIH1D1, SOWAHD, ANXA5, HAGHL, CRYBB1, SERPINB6, MAFB, CCDC93, PCYT2, S100A10, COTL1, GOT1, SNCA, GTF2H5, EDEM2, SRM, LRRC25, COMMD7, DNAJA1, DYNC1LI1, NLN, MFSD2A, PSMD14, CSTB, SPATA6, SLC43A3, MTHFD1L, LIPA, MT1F, LGALS8, SLC29A2, PSMB2, COQ2, ZKSCAN4, CD28, AQP9, KCNC4, STC1, DNASE2, ANXA6, DBI, CD163L1, HSP90B1, LSM10, RBP4, BRI3, ARPC1B, CD63, EIF5A, S100A11, KLHL18, UTP18, UBAC1, JPT1, ANKLE1, YWHAB, DDIT4L, RAB5A, GMPPB, MBD4, TMED10, RNMT, RTL8C, DNTTIP2, SRI, NOP16, UCHL3, CYSTM1, TMEM86A, S100B, YWHAZ, RAC2, SDC2, RAP1A, LPAR5, GSPT1, DDX18, CD163, CHMP2B, SLC75A1, RARS1, RAP1B, ANKDD1A, HSPA9, UBE2N, TOM1, CRELD2, DGKA, TPD52L2, FARSB, MRPL3, CD59, NBEAL2, NDUFAF4, IDI1, TIPRL, TMEM70, FKBP1A, UTP4, ACSL3, LIMK2, MCEMP1, BLZF1, MIIP, COA6, FAM20A, ACTN1, ABRAXAS2, C1orf74, PBXIP1, TMSB4X, YARS1, KLHDC8B, NISCH, ATP5MK, CLTC, QTMAN, GLRX, GCH1, AKIRIN2, LILRB5, CCDC12, METTL5, CISD3, CEACAM3, EXOSC4, FGFR1OP2, CD300E, PHF19, VAMP8, ZCCHC10, DCXR, HSP90AA1, EBNA1BP2, STIP1, POMP, NDUFAB1, SNU13, SNX24, BNIP3, SLC16A3, MORF4L2, LARS1, MYL6, SINHCAF, FARSA, HSD3B7, SFXN1, HUS1, SLFN5, ATP6V1D, CALU, OAZ2, TPMT, DNAJB11, BATF, GTF3C6, SLC38A6, BMERB1, KCNMA1, GFUS, MAPKAPK3, GEMIN4, PPP1R8, DDX24, SIL1, CD226, EIF5B, PDCD5, VIM, PSMD8, SYT11, VMA12, FGGY, CIAO2B, AHCTF1, IARS1, RGS19, EBI3, GART, BASP1, ENO1, FZD5, PDLIM5, GALE, SNX6, SOCS3, RAB1A, BRIX1, TMEM11, TRPV4, ANKRD22, BCAP31, ANK2, DDX1, MVK, FAM50A, SIGLEC10, CUL5, RAB10, NOL7, PLXNA1, RASSF4, SLC39A6, TPM3, SIGLEC9, IL6, TTC9C, SPA17, TMEM176A, OGFOD1, HSCB, LIPT2, CHORDC1, MSMO1, COXFA4L3, AHSA1, TCEAL9, UMPS, PRKCB, FDFT1, SNX3, TNFRSF10A, CISD1, IKBKE, EDNRB, RBX1, MVD, SEMA4A, TYMP, EFHD2, LGALS1, SLC11A1, PSMD2, CYB5B, PLOD1, SCD, RNF181, CAP1, ATP1B3, ING2, DNPEP, UBE2A, MRTO4, TFE3, QPCT, NSDHL, CCM2L, PWP1, SH3PXD2B, MGLL, G0S2, DERL1, LILRB2, SUCNR1, DCAF13, CALM3, TNFRSF1A, PA2G4, SLIRP, SELENOW, PSMD7, FERMT3, TTC1, TFRC, OAZ1, EHBP1L1, MBOAT7, AP2S1, POR, YBX3, BCL2A1, JUN, NOP10, SSBP1, SMS, TMIGD3, GGA2, SERPINB1, CYCS, ANAPC13, GPR65, ARHGDIB, PTGER2, NEFM, UBE2M, SQLE, HDHD5, PLAU, MYEOV, ABCF1, ACLY, RDH11, TUBA1A, NMRK1, EIF2B3, WBP2, PJA1, MDH1, MKKS, SLC35A5, NDUFAF2, THAP8, PSMB3, HS3ST1, CREG1, ISOC2, LACC1, TMEM167A, TMEM165, PLOD2, WSB2, CALM2, NKG7, PSMB6, GPI
Column: 41467_2021_23111_MOESM16_ESM.xlsx-6g-Gene_Name

Paper: PMC8140091
